Source: Rummagene, which extracts columns of genes from supplementary tables. Genes are given as human symbols even where the study used another organism, and not in the table's order.

Genes (11): BCL2, CDC42, CDK6, HDGF, MYC, SNAI1, TCEAL1, TP53, TPT1, USF1, YY1
Column: fphar-12-784801.nxml--Target_mRNA
Caption: suggests the modulatory role played by the circRNA-miRNA-TF axis in cancer progression (Figure 3; **Table 2**)  Regulatory role of the circRNA-miRNA-TFs axis in various aspects of carcinogenesisTIF1 γ TGF-ß/SMADYY1USF1c-MYCHDGFp21CDK6P21pcdhaP53CDC42AKT/mTORMYCSNAILBcl-2TPT1HIF-1 α

Paper: PMC8787047
